Source: Rummagene, which extracts columns of genes from supplementary tables. Genes are given as human symbols even where the study used another organism, and not in the table's order.

Genes (16): ACAN CHAD COL2A1 CSPG4 CXCL12 ECRG4 F13A1 F2 FGFBP2 HAPLN1 HTRA1 ITIH6 MGP S100B SERPINF1 SOD2
Column: pnas.2416085122.sd01.xlsx-Interface_enriched_than_Root-Name

Genes (40): ACAN ANGPTL2 ANGPTL5 ARHGDIA ASPN BGN CHID1 CILP CILP2 CLU COL6A1 COPE CXCL12 DCN ECRG4 EMILIN3 F13A1 FGFBP2 FMOD H1-10 HAPLN1 HSPA12A HTRA1 IL17D ITGB3 ITIH6 LTA4H MATN2 OGN PCOLCE2 PDGFRL PRELP PRG4 S100B SERPINA5 SMC1A SRPX2 TBC1D15 THBS4 TOP2B
Column: pnas.2416085122.sd01.xlsx-Interface_enriched_than_bone-Name

Genes (1011): A1BG A2M AARS1 ABHD5 ABI3BP ACAA2 ACADVL ACAN ACAT1 ACLY ACO1 ACO2 ACOT9 ACSL1 ACTA2 ACTC1 ACTG1 ACTN1 ACTN4 ACTR1B ACTR2 ACTR3 ADD2 ADH1B AEBP1 AGK AGL AGO2 AGRN AGT AHCY AHNAK AHSG AK1 AKR1A1 AKR1C1 AKR7A2 ALDH16A1 ALDH2 ALDH3A2 ALDH6A1 ALDH7A1 ALDH9A1 ALDOA ALDOC ALOX5AP ALPL AMBP ANG ANGPTL2 ANGPTL5 ANGPTL7 ANK1 ANKH ANOS1 ANP32A ANPEP ANXA1 ANXA11 ANXA2 ANXA3 ANXA4 ANXA5 ANXA6 ANXA7 AOC3 AP1B1 AP2A1 AP2A2 AP2B1 AP2M1 AP2S1 AP3D1 APCS APMAP APOA1 APOA4 APOB APOC1 APOC3 APOD APOE APOM APRT ARCN1 ARF1 ARF4 ARF6 ARHGDIA ARHGEF1 ARL8B ARPC1B ARPC2 ARPC3 ARPC4 ARPC5 ASPH ASPN ASS1 ATAD3A ATL3 ATP1A1 ATP1B1 ATP2A2 ATP2B4 ATP5F1A ATP5F1B ATP5F1C ATP5MF ATP5PD ATP5PO ATP6V0A1 BGLAP BGN BLVRB BMP8A BST1 BZW1 C17orf58 C1QBP C1QTNF5 C3 C4A C4B C4BPA C5 C8B C9 CA1 CA2 CA3 CAB39 CACNA2D1 CADM1 CALD1 CALR CAMK2D CAND1 CANX CAP1 CAPN1 CAPN2 CAPZA1 CAPZA2 CAST CAT CAVIN1 CAVIN2 CAVIN3 CBR1 CCDC80 CCT2 CCT3 CCT4 CCT5 CCT6A CCT7 CCT8 CD109 CD14 CD36 CD44 CDC37 CDH1 CDH13 CES1 CFAP20 CFB CFD CFH CFL1 CHAD CHADL CHID1 CHST12 CHST14 CHST6 CILP CILP2 CKAP4 CKB CKM CLEC11A CLEC3A CLEC3B CLIC1 CLTC CLU CNDP2 COASY COL11A1 COL11A2 COL12A1 COL14A1 COL15A1 COL16A1 COL18A1 COL1A1 COL1A2 COL21A1 COL22A1 COL2A1 COL3A1 COL4A1 COL4A2 COL5A1 COL5A2 COL6A1 COL6A2 COL6A3 COL8A1 COMMD9 COPA COPB1 COPB2 COPE COX4I1 COX5B COX6C CP CPA3 CPAMD8 CPNE1 CPNE3 CRKL CRTAC1 CRYAB CS CSE1L CSNK2A1 CSPG4 CTNNA1 CTNNB1 CTNND1 CTSD CUL2 CUL3 CXCL12 CYB5B CYB5R3 CYFIP1 CYP20A1 DAG1 DARS1 DBNL DBT DCN DCTN1 DCXR DDB1 DDOST DDX1 DDX17 DDX39B DDX3X DDX5 DECR1 DEK DERA DHRS7 DHX15 DHX9 DIAPH1 DLAT DLST DNASE1L3 DNM1L DNM2 DNPEP DPM1 DPP4 DPYD DPYSL2 DPYSL3 DYNC1H1 DYSF ECHDC1 ECHS1 ECI1 ECI2 ECM1 ECM2 ECRG4 EEA1 EEF1B2 EEF1D EEF1G EEF2 EFEMP1 EFHD2 EHD1 EHD2 EHD4 EIF3A EIF3B EIF3C EIF3E EIF3F EIF3M EIF4A1 EIF4A3 EIF4G1 EIF4G2 EIF5A ELAVL1 ELN EMILIN1 EMILIN3 ENO1 ENO2 ENPEP ENPP1 EPB41 EPB41L2 EPB42 EPDR1 EPHX1 ERGIC1 ERLIN2 ESYT1 ESYT2 ETF1 EZR F10 F13A1 F2 F7 F9 FABP4 FAH FAM114A1 FAM180B FARP1 FASN FBL FBLN2 FBLN5 FBN1 FBXO38 FERMT2 FERMT3 FGA FGB FGFBP2 FGFR1 FGG FHL1 FLII FLNA FLNB FLOT1 FLOT2 FMOD FN1 FN3KRP FNDC1 FRZB FSCN1 FTH1 G3BP1 G6PD GANAB GAPDH GAS6 GC GCN1 GDF10 GDI2 GET3 GFPT1 GGT5 GLG1 GLO1 GLUD1 GNA11 GNA13 GNAI2 GNAQ GNAS GNB2 GOT2 GPD1 GPD2 GPI GPX1 GPX3 GSR GSTM2 GSTM3 GSTO1 GSTP1 GYS1 H1-0 H1-10 H1-2 H2AC14 H2AC21 H2BC26 H3-7 H4C1 HACD3 HADH HADHA HADHB HAPLN1 HBA1 HBB HBD HBG1 HCFC1 HDGF HHIPL2 HK1 HLA-A HLA-DRA HMGB1 HNRNPA1 HNRNPA2B1 HNRNPA3 HNRNPC HNRNPD HNRNPDL HNRNPH1 HNRNPH2 HNRNPK HNRNPM HNRNPR HNRNPU HNRNPUL2 HP HP1BP3 HPCAL1 HPR HPRT1 HPX HRG HSD17B10 HSD17B12 HSD17B4 HSP90AA1 HSP90AB1 HSP90B1 HSPA12A HSPA1B HSPA2 HSPA5 HSPA8 HSPA9 HSPB1 HSPD1 HSPE1 HSPG2 HTRA1 HTRA3 HUWE1 HYOU1 IARS1 IARS2 IDH1 IDH2 IDH3A IGFALS IGFBP3 IGLL5 IL17B IL17D ILF2 ILF3 ILK IMMT IPO5 IPO7 IQGAP1 ISLR ISYNA1 ITGA1 ITGA2B ITGA5 ITGA6 ITGA7 ITGA9 ITGAV ITGB1 ITGB3 ITGB4 ITGB5 ITIH1 ITIH2 ITIH6 ITM2B ITM2C KANK2 KCTD12 KHSRP KIF5B KNG1 KPNB1 LAG3 LAMA2 LAMA4 LAMA5 LAMB1 LAMB2 LAMC1 LAMP1 LARS1 LASP1 LBP LDHA LDHB LEFTY2 LEMD2 LETM1 LGALS1 LGALS3 LGALS3BP LGI4 LIPE LMAN1 LMNA LMNB1 LMNB2 LNPEP LONP1 LOX LOXL4 LRP1 LRPPRC LRRC47 LSS LTA4H LTBP2 LTF LUM LY96 MAMDC2 MAOA MAOB MAP1B MATN2 MATR3 MB MCAM MCTS1 MDH2 MELTF MEPE MFAP4 MFGE8 MGAT1 MGLL MGP MGST3 MIA MIF MLEC MMP14 MMP3 MMP9 MMRN1 MMRN2 MOGS MPO MPP1 MPRIP MRC1 MRC2 MSN MT-CO2 MTCH2 MTHFD1 MVP MXRA5 MXRA8 MYADM MYH1 MYH10 MYH11 MYH7 MYH9 MYL12A MYL6 MYL9 MYLK MYO18A MYO1B MYO1C MYO1D MYO1E MYOC MYOF NACA NAGK NAMPT NAPA NARS1 NCAM1 NCKAP1 NDRG1 NDUFA9 NDUFS1 NDUFS3 NDUFV1 NDUFV2 NES NGEF NIBAN1 NIBAN2 NID1 NID2 NME2 NNT NOMO3 NONO NOP56 NPEPPS NPM1 NPNT NPTX2 NRP1 NSF NT5E NUCLEOLIN NUMA1 OAF OGDH OGN OLFM3 OLFML1 OLFML3 OMD OPA1 OSBPL8 OXSR1 P4HB PABPC1 PABPN1 PACSIN2 PAICS PAPSS2 PARP1 PBXIP1 PC PCBP1 PCDH7 PCK2 PCOLCE PCOLCE2 PCYOX1 PDCD4 PDCD6 PDCD6IP PDGFRB PDGFRL PDHB PDIA3 PDIA4 PDIA6 PDLIM7 PEBP1 PECAM1 PEF1 PFKL PFKM PFKP PFN1 PGAM1 PGD PGK1 PGM1 PGRMC2 PHB1 PHB2 PHEX PHGDH PHOSPHO1 PICALM PIP4K2A PITHD1 PKM PLAT PLCD1 PLEC PLIN1 PLIN4 PLOD1 PLS3 PLTP PLVAP PML PMVK PODNL1 PON1 POR PPIA PPIB PPM1G PPME1 PPP1CA PPP1R7 PPP2R1A PPP2R5D PPP3CA PRCP PRDX1 PRDX3 PRDX4 PRDX5 PRDX6 PRELP PRG4 PRKACA PRKAR2A PRKAR2B PRKCA PRKCSH PRKDC PROC PROCR PROS1 PROZ PRPF8 PRSS35 PRXL2A PSMA2 PSMA5 PSMA7 PSMB3 PSMC1 PSMC3 PSMC4 PSMC5 PSMC6 PSMD1 PSMD12 PSMD13 PSMD5 PSMD7 PSME1 PTBP1 PTER PTGDS PTGIS PTGS1 PTX3 PURA PXDN PYGB PYGM RAB13 RAB14 RAB18 RAB1B RAB21 RAB2A RAB31 RAB34 RAB5A RAB5B RAB7A RACK1 RAD23B RAN RAP1A RAP2B RARRES2 RARS1 RBMXL1 RCC2 RCN3 RDX RETSAT RHD RNH1 RNPEP RO60 ROCK1 RPL10A RPL11 RPL12 RPL13 RPL15 RPL18 RPL22 RPL27A RPL4 RPL6 RPL7A RPLP0 RPLP2 RPN1 RPN2 RPS10 RPS13 RPS15 RPS16 RPS18 RPS19 RPS2 RPS20 RPS25 RPS3 RPS6 RPS7 RPS8 RPS9 RRAS RRBP1 RSU1 RTCB RTN4 RUVBL1 RUVBL2 S100A1 S100A10 S100A11 S100A12 S100A13 S100A4 S100A9 S100B SAA1 SACM1L SAMHD1 SAR1A SCARB2 SCIN SDCBP SDHB SEC22B SEC23A SEC31A SELENBP1 SEMA3C SEMA3D SEMA3E SERPINA1 SERPINA10 SERPINA3 SERPINA4 SERPINA5 SERPINB1 SERPINC1 SERPINE2 SERPINF1 SERPING1 SERPINH1 SF3B1 SF3B3 SFPQ SFRP4 SFXN1 SFXN3 SLC1A5 SLC25A1 SLC25A11 SLC25A12 SLC25A13 SLC25A24 SLC25A3 SLC25A4 SLC25A5 SLC25A6 SLC2A1 SLC3A2 SLC4A1 SLC8A3 SMC1A SMC3 SMCHD1 SMOC2 SNAP23 SND1 SNRNP200 SNRPD2 SNRPD3 SNTB2 SNX1 SOD2 SOD3 SORBS1 SOST SPARC SPECC1 SPP1 SPR SPTA1 SPTAN1 SPTB SPTBN1 SQOR SRI SRM SRPX SRPX2 SRSF1 SRSF7 SSB SSR4 SSRP1 ST13 STAB1 STAT1 STAT3 STEAP4 STIP1 STK26 STK38L STOM STT3B STXBP3 SULT1A2 SUN1 SUN2 SURF4 SYNCRIP SYNE1 SYNM TAF15 TAGLN TAGLN2 TBC1D15 TCP1 TF TFRC TGFB1 TGFB2 TGFBI TGM2 THBS4 THEM6 THSD4 THY1 TINAGL1 TJP1 TKT TLN1 TLN2 TMED10 TMED4 TMEM119 TMEM43 TMOD3 TMX4 TNC TNFRSF11B TNFSF13 TNPO1 TNPO2 TNPO3 TNS1 TNS3 TNXB TOM1 TOP2B TPI1 TPM1 TPM3 TPM4 TPP1 TPR TPSAB1 TRIM28 TSN TTR TUBA1C TUBB TUBB2A TUBB4B TUBB6 TUFM TXN TXNDC5 TXNIP UBA1 UBA52 UBAC1 UBR4 UGDH UGP2 UQCRC1 UQCRC2 UQCRFS1 USP14 USP5 USP9X UTRN VAPA VARS1 VAT1 VCAN VCL VCP VDAC1 VDAC2 VIM VIT VPS26A VPS35 VTN VWA1 VWF WARS1 WDR1 XPO1 XPO7 XRCC5 XRCC6 YWHAE YWHAQ YWHAZ
Column: pnas.2416085122.sd01.xlsx-Bone_expressed-name; pnas.2416085122.sd01.xlsx-Interface_expressed-name; pnas.2416085122.sd01.xlsx-Root_expressed-name

Paper: PMC11789015
